Paper: PMC11271458 (part 1 of 3)
Source: Rummagene, which extracts columns of genes from supplementary tables. Genes are given as human symbols even where the study used another organism, and not in the table's order.

Column: 41467_2024_50076_MOESM6_ESM.xlsx-Supplementary_Data_5-Unnamed_0
Genes (1216): A2M, ABCB6, ABCC1, ABHD10, ABHD17B, ACAA1, ACAA2, ACADM, ACADVL, ACAT1, ACKR4, ACLY, ACOT13, ACOT9, ACP2, ACSL1, ACSL3, ACSL4, ACTB, ACTN1, ACTN2, ACTN4, ACTR1A, ACTR2, ACTR3, ACVR1, ADA, ADAM10, ADAM17, ADAM9, ADGRE5, AGA, AGFG1, AGK, AGPS, AHCY, AHCYL1, AHNAK, AHNAK2, AHSG, AKAP12, AKR1B1, AKR1C1, AKR1C3, ALCAM, ALDH3A2, ALDH7A1, ALDH9A1, ALDOA, ALDOC, ALG11, ALG2, ANKFY1, ANKH, ANKRD13A, ANKRD30A, ANO6, ANPEP, ANTXR1, ANTXR2, ANXA1, ANXA11, ANXA4, ANXA5, ANXA6, ANXA7, AP1B1, AP1G1, AP1M1, AP1S1, AP1S2, AP2A1, AP2A2, AP2B1, AP3B1, AP3D1, APLP2, APMAP, APOB, APOD, APOE, APP, APPL2, ARCN1, ARF3, ARF4, ARF6, ARFGAP1, ARHGAP1, ARHGDIA, ARL1, ARL11, ARL6IP5, ARL8A, ARL8B, ARMCX3, ARPC1B, ARPC2, ARPC3, ARPC4, ARPC5, ARPC5L, ARSA, ARSB, ASAH1, ASPH, ATAD3A, ATAD3B, ATG9A, ATL3, ATP11C, ATP13A1, ATP13A3, ATP1A1, ATP1B3, ATP2A2, ATP2B1, ATP2B4, ATP2C1, ATP5F1C, ATP5F1D, ATP5F1E, ATP5MF, ATP5MG, ATP5MK, ATP5PB, ATP5PD, ATP5PO, ATP6AP1, ATP6V0A1, ATP6V0A2, ATP6V0C, ATP6V0D1, ATP6V1A, ATP6V1B2, ATP6V1C1, ATP6V1D, ATP6V1E1, ATP6V1H, ATP9A, ATRAID, AXL, B2M, B4GALT1, B4GALT4, B4GALT5, BAG2, BASP1, BAX, BCAP29, BCAP31, BCAR3, BET1, BLOC1S1, BPNT2, BRI3, BSG, BST1, BZW2, C1QBP, C1QTNF5, C4A, CALD1, CALHM5, CALR, CALU, CAMK2D, CAND1, CANX, CAP1, CAPG, CAPN1, CAPN2, CAPNS1, CAPZA1, CAPZA2, CAPZB, CASK, CAT, CAV1, CAVIN1, CAVIN3, CCN1, CCN2, CCNY, CCNYL1, CCT2, CCT3, CCT5, CCT6A, CCT8, CD109, CD151, CD248, CD276, CD302, CD44, CD46, CD47, CD59, CD63, CD68, CD81, CD82, CD9, CD99, CDC37, CDC42, CDC42EP1, CDC42EP3, CDC50A, CDCP1, CDH11, CDH13, CEMIP, CFAP100, CFL1, CFL2, CHCHD3, CHMP6, CKAP4, CLCN7, CLDN11, CLIC1, CLIC4, CLINT1, CLMP, CLN5, CLPTM1L, CLTA, CLTB, CLTC, CNIH4, CNN2, CNN3, CNP, CNPY2, COL10A1, COL12A1, COL1A1, COL1A2, COL2A1, COL3A1, COL5A1, COL6A1, COL6A2, COL6A3, COL8A1, COMMD1, COMT, COPA, COPB1, COPB2, COPE, COPG1, CORO1B, CORO1C, COTL1, COX4I1, COX6B1, COX6C, CPD, CPOX, CPQ, CPT1A, CRIM1, CRIP2, CROCC, CRTAP, CRYAB, CSNK1G3, CSPG4, CSRP1, CSTF2, CTBS, CTHRC1, CTNNA2, CTNS, CTSA, CTSB, CTSC, CTSD, CTSK, CTSL, CTSZ, CTTN, CYB5B, CYB5R1, CYB5R3, CYC1, CYP51A1, DAB2, DAG1, DAGLB, DBN1, DCBLD2, DCN, DCTN2, DCTN3, DDAH1, DDAH2, DDR2, DECR1, DHCR7, DHRS7B, DIPK1A, DLG1, DLGAP4, DLST, DNAJA2, DNAJC13, DNAJC5, DNASE2, DPM1, DPP4, DPP7, DPYSL2, DRAM2, DSTN, DYNC1H1, ECE1, ECH1, ECHS1, EEA1, EEF1A1, EEF1B2, EEF1G, EEF2, EGFR, EHBP1L1, EHD1, EHD2, EHD4, EIF3H, EIF4G1, EIF4H, EIF5A, EIF6, ELAPOR2, EMP3, ENDOD1, ENG, ENO1, ENPP1, ENPP4, EPB41L1, EPB41L2, EPB41L3, EPDR1, EPHX1, EPN1, EPS15L1, ERBIN, ERGIC1, ERLEC1, ERLIN1, ERLIN2, ERO1A, ERP29, ERP44, ESYT1, ETFB, EXOC3L4, F3, FAM114A1, FAM162A, FAM177A1, FAM234A, FAM3C, FAM91A1, FAP, FAS, FASN, FAT1, FCGRT, FERMT2, FGF2, FH, FHL2, FKBP10, FKBP1A, FKBP7, FKBP9, FLNA, FLNB, FLNC, FLOT1, FLOT2, FLRT2, FN1, FREM2, FSTL1, FTH1, FTL, FUCA1, FUCA2, FYCO1, FZD1, FZD4, G6PD, GAA, GABARAPL2, GALNS, GALNT10, GALNT2, GALNT5, GANAB, GAPDH, GARS1, GAS6, GBA1, GBE1, GDI2, GGH, GIPC1, GLA, GLB1, GLIPR2, GLMP, GLS, GLT8D1, GM2A, GNA11, GNA13, GNAI2, GNAI3, GNAQ, GNB1, GNB4, GNG12, GNS, GOLGA1, GOLGA2, GOLGA4, GOLIM4, GOLPH3, GOLT1B, GPC1, GPNMB, GPR108, GPR176, GPX8, GREM1, GRN, GSN, GSTK1, GSTO1, GSTP1, GUSB, GYG1, HACD3, HACL2, HADH, HADHA, HADHB, HAS2, HDLBP, HEXA, HEXB, HFE, HGS, HGSNAT, HIBADH, HK1, HLA-A, HLA-B, HLA-C, HLA-G, HM13, HMGCL, HMOX1, HOMER1, HOMER3, HPX, HRAS, HSD17B10, HSD17B12, HSDL2, HSP90AA1, HSP90B1, HSPA1B, HSPA5, HSPA8, HSPB1, HYOU1, IARS2, ICAM1, IDUA, IFI30, IFNG, IGF2R, IGFBP3, IGFBP7, IKBIP, IL13RA2, IL6ST, ILK, IPO5, IPO7, IPO9, ISG15, ISLR, IST1, ITFG1, ITGA1, ITGA11, ITGA2, ITGA3, ITGA4, ITGA5, ITGA6, ITGA7, ITGAV, ITGB1, ITGB5, ITGB7, ITIH3, ITM2B, IVD, JAK1, JAM2, JAM3, KANK2, KATNAL2, KCNK2, KDELR1, KDELR3, KGD4, KIRREL1, KRAS, KTN1, LAMC1, LAMP1, LAMP2, LAMTOR1, LAMTOR2, LAMTOR3, LAPTM4A, LASP1, LDHA, LDHAL6B, LDHB, LGALS1, LGALS3, LGMN, LIMA1, LIMS1, LIN7C, LIPA, LMAN1, LMAN2, LMAN2L, LMF2, LMO7, LNPEP, LNPK, LOC102724023, LOX, LOXL2, LPAR1, LPXN, LRBA, LRP1, LRPAP1, LRPPRC, LRRC15, LRRC32, LRRN4CL, LSS, LUM, M6PR, MAN1A1, MAN1B1, MAN2A1, MAN2B1, MAN2B2, MANBA, MANF, MAP1B, MAP1LC3B, MAP4, MAPK1, MAPRE1, MARCKS, MARVELD1, MAVS, MBOAT7, MCAM, MCOLN1, MDH1, MEAK7, MERTK, MET, MFF, MFGE8, MFSD1, MFSD11, MGAT1, MGLL, MGST1, MGST3, MICOS13, MLEC, MME, MMP14, MMP2, MOB1B, MOGS, MOSPD2, MOXD1, MPDU1, MPZL1, MRAS, MRC2, MRGPRF, MRPL28, MRPL40, MRPS30, MRPS33, MRTFB, MT-CO2, MTCH2, MTHFD1, MTX1, MVP, MXRA8, MYADM, MYDGF, MYLK, MYO1B, MYO1C, MYO1D, MYOF, NAAA, NAALADL2, NAGA, NAGK, NAGLU, NAP1L1, NAPA, NAPG, NCALD, NCEH1, NCF2, NCLN, NCSTN, NDFIP1, NDST1, NDUFA11, NDUFA9, NDUFB10, NDUFB3, NDUFB4, NDUFB6, NDUFS1, NDUFS2, NDUFV2, NECAP2, NECTIN2, NECTIN3, NEGR1, NEK7, NENF, NEO1, NEU1, NFASC, NHERF1, NHERF2, NIBAN1, NIBAN2, NIPSNAP3A, NME1, NME2, NNMT, NNT, NOTCH2, NPC1, NPC2, NPM1, NPTN, NQO1, NR3C1, NRAS, NRP1, NSDHL, NSF, NT5E, NUCB1, NUCB2, OCIAD1, OPA1, OR1M1, OSBP, OSTM1, P3H1, P3H3, P4HA1, P4HA2, P4HB, PAICS, PALM2AKAP2, PAM, PANX1, PARK7, PARVA, PCDHGB5, PCMT1, PCOLCE, PCYOX1, PCYT1A, PDCD1LG2, PDCD6IP, PDGFRA, PDGFRB, PDHB, PDIA3, PDIA4, PDIA6, PDLIM1, PDLIM5, PDLIM7, PEBP1, PELO, PEX11B, PFDN2, PFN1, PGAM1, PGD, PGK1, PGLS, PGM3, PGRMC1, PGRMC2, PHGDH, PHLDA3, PI4K2A, PICALM, PIEZO1, PIGU, PIP4P1, PIP4P2, PITPNB, PITRM1, PKM, PLA2G15, PLA2G7, PLAUR, PLBD2, PLCD1, PLD3, PLEC, PLEKHO2, PLIN3, PLOD1, PLOD2, PLP2, PLPP1, PLPP3, PLS3, PLSCR3, PLXNA1, PLXND1, PODXL, POFUT2, POGLUT3, PON2, PPFIBP1, PPIA, PPIB, PPIC, PPP1R18, PPP1R7, PPP2R1A, PPP2R5E, PPP3R1, PPT1, PPT2, PRCP, PRDX1, PRDX3, PRDX4, PRDX6, PRKACA, PRKAR1A, PRKAR2A, PRKCSH, PRKDC, PRMT1, PRNP, PRPS1, PRRC1, PSAP, PSMA2, PSMA4, PSMA5, PSMA6, PSMA7, PSMB1, PSMB3, PSMB4, PSMB5, PSMC1, PSMC4, PSMC5, PSMD1, PSMD11, PSMD12, PSMD2, PSMD3, PSMD6, PSMD7, PSMD8, PSME1, PTK7, PTP4A1, PTPRF, PTRH2, PTTG1IP, PURA, PVR, PYGB, QPRT, RAB10, RAB11A, RAB11B, RAB11FIP5, RAB12, RAB13, RAB14, RAB18, RAB1A, RAB1B, RAB21, RAB22A, RAB23, RAB27A, RAB2A, RAB32, RAB34, RAB35, RAB3B, RAB4A, RAB4B, RAB5A, RAB5B, RAB5C, RAB6A, RAB6D, RAB7A, RAB8A, RAB8B, RAB9A, RAC1, RAC2, RAD23B, RALA, RALB, RANGAP1, RAP1A, RAP1B, RAP2B, RAP2C, RCN1, RCN2, RCN3, RDH14, RDX, RECK, REEP5, RER1, RETSAT, RFTN1, RHOA, RHOC, RHOG, RMDN1, RMDN3, RNASET2, RNF13, RNF167, RNH1, ROCK2, RP2, RPL10A, RPL12, RPL13A, RPL14, RPL15, RPL17, RPL18, RPL19, RPL21, RPL23A, RPL27, RPL27A, RPL28, RPL29, RPL31, RPL35A, RPL36, RPL36AL, RPL37, RPL4, RPL6, RPL7, RPL7A, RPL8, RPLP0, RPLP1, RPLP2, RPN2, RPS14, RPS27A, RPS28, RRAGC, RRAS, RRAS2, RRBP1, RSU1, RTN3, RTN4, RUFY2, S100A11, S100A13, S100A16, S100A4, SACM1L, SAR1A, SAR1B, SCAMP1, SCAMP2, SCAMP3, SCAMP4, SCARB2, SCCPDH, SCFD1, SCP2, SCPEP1, SDC2, SDCBP, SDF4, SEC22B, SEC23A, SEC23IP, SEC31A, SEL1L, SEMA7A, SEPTIN2, SERINC1, SERINC3, SERPINB2, SERPINB6, SERPINC1, SERPINE1, SERPINE2, SERPINH1, SFT2D1, SFXN1, SFXN3, SGCB, SGCD, SGSH, SH3BGRL3, SH3BP4, SH3GLB1, SHISA4, SIAE, SIDT2, SIGMAR1, SIRPA, SLC12A2, SLC12A4, SLC12A9, SLC16A1, SLC16A3, SLC17A5, SLC1A4, SLC1A5, SLC20A2, SLC25A1, SLC25A20, SLC25A3, SLC26A11, SLC2A3, SLC2A6, SLC30A1, SLC31A2, SLC35B2, SLC35F2, SLC35F6, SLC36A1, SLC37A3, SLC38A1, SLC38A12, SLC38A2, SLC38A7, SLC39A14, SLC3A2, SLC44A1, SLC44A2, SLC48A1, SLC49A4, SLC4A2, SLC75A1, SLC7A1, SLC8A1, SLC9A1, SLC9A6, SLC9A7, SLC9A9, SMPD1, SMPDL3A, SNAP23, SNAP29, SND1, SNTB2, SNX17, SNX2, SNX27, SNX3, SNX4, SNX8, SNX9, SOAT1, SOD1, SOD2, SPARC, SPNS1, SPPL2A, SPRY4, SPRYD7, SQOR, SQSTM1, SRC, SRP68, SRP9, SSBP1, SSR4, STAM, STAM2, STARD3NL, STAT1, STAT6, STEAP3, STING1, STK11IP, STMN1, STOM, STT3B, STX10, STX12, STX16, STX4, STX6, STX7, STX8, STXBP1, STXBP3, SUCLA2, SUCLG2, SURF4, SYNGR2, SYNPO2, SYPL1, TAGLN, TAGLN2, TBC1D23, TBC1D8B, TBL2, TCIRG1, TENM2, TFG, TFRC, TGFBI, TGFBR2, TGM2, TGOLN2, THBD, THBS1, THY1, TIMM50, TIMP1, TIMP3, TKT, TLN1, TLN2, TM9SF1, TM9SF2, TM9SF4, TMBIM1, TMED1, TMED10, TMED7, TMED9, TMEM106B, TMEM109, TMEM119, TMEM120A, TMEM123, TMEM165, TMEM175, TMEM179B, TMEM181, TMEM184C, TMEM192, TMEM222, TMEM33, TMEM43, TMEM47, TMEM59, TMEM87A, TMEM87B, TMOD3, TMX1, TNFRSF11B, TNPO1, TNS1, TOLLIP, TOM1, TOMM40, TOR1AIP2, TPBG, TPD52L2, TPI1, TPM1, TPM2, TPM3, TPM4, TPP1, TPP2, TPRG1L, TPT1, TRAM2, TRAPPC3, TRIM21, TRIOBP, TRIP10, TRPM4, TRPV2, TSFM, TSG101, TSLIG3A, TSPAN11, TSPAN13, TSPAN3, TSPAN31, TSPAN4, TSPAN6, TSPO, TTYH3, TUBA1A, TUBA1C, TUBB2A, TUFM, TXN, TXNDC5, TXNRD1, UAP1, UBA1, UBE2L3, UBE2N, UBL3, UBL4A, UCHL1, UFD1, UGDH, UGGT1, UGP2, UQCR10, UQCRB, UQCRC2, UQCRFS1, USP9Y, UTRN, UTS2, VAC14, VAMP2, VAMP3, VAMP5, VAMP7, VASN, VAT1, VCL, VCP, VDAC2, VKORC1, VKORC1L1, VMP1, VPS16, VPS26A, VPS29, VPS35, VPS39, VPS45, VSIR, VTI1A, VTI1B, VTN, WARS1, WASHC2C, WDFY1, WDR1, XRCC5, XRCC6, YIF1A, YKT6, YWHAB, YWHAE, YWHAG, YWHAH, YWHAQ, YWHAZ, ZDHHC20, ZFYVE21, ZNF595, ZYX

Column: 41467_2024_50076_MOESM6_ESM.xlsx-Supplementary_Data_6-Unnamed_0
Genes (896): A2M, ABHD10, ACAA1, ACAA2, ACADM, ACADVL, ACAT1, ACLY, ACOT13, ACOT9, ACP2, ACSL1, ACSL3, ACSL4, ACTB, ACTN1, ACTN4, ACTR1A, ACTR2, ACTR3, ADAM9, ADGRE5, AGFG1, AGK, AGPS, AHCY, AHCYL1, AHNAK, AHNAK2, AHSG, AKAP12, AKR1B1, AKR1C1, AKR1C3, ALCAM, ALDH3A2, ALDH7A1, ALDH9A1, ALDOA, ALDOC, ANKFY1, ANKRD13A, ANKRD30A, ANO6, ANPEP, ANXA1, ANXA11, ANXA4, ANXA5, ANXA6, ANXA7, AP1B1, AP1G1, AP1M1, AP1S1, AP2A1, AP2A2, AP2B1, AP3B1, AP3D1, APLP2, APMAP, APOD, APPL2, ARCN1, ARF4, ARF6, ARFGAP1, ARHGAP1, ARHGDIA, ARL1, ARL6IP5, ARL8A, ARL8B, ARMCX3, ARPC1B, ARPC2, ARPC3, ARPC4, ARPC5, ARPC5L, ARSA, ARSB, ASAH1, ASPH, ATAD3A, ATAD3B, ATL3, ATP13A1, ATP1A1, ATP1B3, ATP2A2, ATP2B1, ATP2B4, ATP5F1C, ATP5F1D, ATP5F1E, ATP5MF, ATP5MG, ATP5MK, ATP5PB, ATP5PD, ATP5PO, ATP6AP1, ATP6V0C, ATP6V1A, ATP6V1B2, ATP6V1C1, ATP6V1D, ATP6V1E1, ATP6V1H, B4GALT1, BAG2, BASP1, BCAP29, BCAP31, BET1, BPNT2, BSG, BZW2, C1QBP, C4A, CALD1, CALR, CALU, CAMK2D, CAND1, CANX, CAP1, CAPG, CAPN1, CAPN2, CAPNS1, CAPZA1, CAPZA2, CAPZB, CAT, CAV1, CAVIN1, CAVIN3, CCN2, CCT2, CCT3, CCT5, CCT6A, CCT8, CD109, CD151, CD248, CD276, CD44, CD47, CD59, CD63, CD81, CD9, CD99, CDC37, CDC42, CDC42EP3, CEMIP, CFL1, CFL2, CHCHD3, CKAP4, CLIC1, CLIC4, CLMP, CLN5, CLPTM1L, CLTA, CLTB, CLTC, CNIH4, CNN2, CNN3, CNP, CNPY2, COL12A1, COL1A1, COL1A2, COL3A1, COL5A1, COL6A1, COL6A2, COL6A3, COL8A1, COMMD1, COMT, COPA, COPB1, COPB2, COPE, COPG1, CORO1B, CORO1C, COTL1, COX4I1, COX6C, CPOX, CPQ, CPT1A, CRIP2, CRTAP, CRYAB, CSPG4, CSRP1, CTHRC1, CTSA, CTSB, CTSC, CTSD, CTSK, CTSL, CTSZ, CTTN, CYB5B, CYB5R1, CYB5R3, CYC1, CYP51A1, DAB2, DBN1, DCN, DCTN2, DCTN3, DDAH1, DDAH2, DDR2, DECR1, DHCR7, DLG1, DLST, DNAJA2, DNAJC13, DNAJC5, DNASE2, DPM1, DPP4, DPP7, DPYSL2, DSTN, DYNC1H1, ECE1, ECH1, ECHS1, EEA1, EEF1A1, EEF1B2, EEF1G, EEF2, EGFR, EHD1, EHD2, EHD4, EIF3H, EIF4G1, EIF4H, EIF5A, EIF6, EMP3, ENDOD1, ENG, ENO1, ENPP1, EPB41L2, EPB41L3, EPDR1, EPHX1, EPN1, ERBIN, ERGIC1, ERLEC1, ERLIN1, ERLIN2, ERO1A, ERP29, ERP44, ESYT1, ETFB, F3, FAM114A1, FAM162A, FAM3C, FAP, FASN, FCGRT, FERMT2, FGF2, FH, FHL2, FKBP10, FKBP1A, FKBP7, FKBP9, FLNA, FLNB, FLNC, FLRT2, FN1, FSTL1, FTH1, FTL, G6PD, GAA, GABARAPL2, GALNT2, GANAB, GAPDH, GARS1, GBE1, GDI2, GGH, GIPC1, GLB1, GLS, GNA11, GNA13, GNAI2, GNAQ, GNB1, GNS, GOLGA4, GOLIM4, GOLT1B, GPNMB, GPR176, GPX8, GRN, GSN, GSTK1, GSTO1, GSTP1, GYG1, HACD3, HACL2, HADH, HADHA, HADHB, HDLBP, HEXA, HEXB, HGS, HIBADH, HK1, HLA-A, HLA-B, HM13, HMGCL, HMOX1, HSD17B10, HSD17B12, HSDL2, HSP90AA1, HSP90B1, HSPA1B, HSPA5, HSPA8, HSPB1, HYOU1, IARS2, IGF2R, IGFBP3, IGFBP7, IKBIP, ILK, IPO5, IPO7, IPO9, ISG15, IST1, ITGA1, ITGA11, ITGA2, ITGA3, ITGA5, ITGAV, ITGB1, ITGB5, ITIH3, IVD, KANK2, KDELR1, KDELR3, KTN1, LAMC1, LAMP1, LAMP2, LAMTOR1, LAMTOR3, LASP1, LDHA, LDHB, LGALS1, LGALS3, LGMN, LIMA1, LIMS1, LIPA, LMAN1, LMAN2, LMF2, LMO7, LNPEP, LNPK, LOC102724023, LOX, LOXL2, LPXN, LRP1, LRPAP1, LRPPRC, LRRC15, LRRN4CL, LSS, M6PR, MAN1B1, MAN2A1, MAN2B1, MANF, MAP1B, MAP1LC3B, MAP4, MAPK1, MAPRE1, MARCKS, MAVS, MBOAT7, MDH1, MEAK7, MERTK, MFGE8, MGAT1, MGLL, MGST1, MGST3, MICOS13, MLEC, MMP14, MOGS, MOSPD2, MOXD1, MPDU1, MRAS, MRC2, MRPS30, MRPS33, MT-CO2, MTCH2, MTHFD1, MTX1, MVP, MXRA8, MYADM, MYDGF, MYLK, MYO1B, MYO1C, MYO1D, MYOF, NAGA, NAGK, NAGLU, NAP1L1, NAPA, NAPG, NCEH1, NCLN, NCSTN, NDUFA11, NDUFA9, NDUFB10, NDUFB3, NDUFB6, NDUFS1, NDUFS2, NDUFV2, NECAP2, NEK7, NIBAN1, NIBAN2, NIPSNAP3A, NME1, NME2, NNMT, NNT, NOTCH2, NPC1, NPC2, NPM1, NPTN, NQO1, NR3C1, NRAS, NRP1, NSDHL, NSF, NT5E, NUCB1, NUCB2, OCIAD1, OPA1, OSBP, P3H1, P3H3, P4HA1, P4HA2, P4HB, PAICS, PALM2AKAP2, PARK7, PARVA, PCMT1, PCOLCE, PCYOX1, PDCD6IP, PDGFRB, PDHB, PDIA3, PDIA4, PDIA6, PDLIM1, PDLIM5, PDLIM7, PEBP1, PEX11B, PFDN2, PFN1, PGAM1, PGD, PGK1, PGLS, PGM3, PGRMC1, PGRMC2, PHGDH, PI4K2A, PICALM, PITPNB, PITRM1, PKM, PLA2G15, PLBD2, PLCD1, PLD3, PLEC, PLEKHO2, PLIN3, PLOD1, PLOD2, PLP2, PLPP1, PLPP3, PLS3, PLSCR3, PODXL, POFUT2, POGLUT3, PON2, PPFIBP1, PPIA, PPIB, PPIC, PPP1R7, PPP2R1A, PPP2R5E, PRCP, PRDX1, PRDX3, PRDX4, PRDX6, PRKACA, PRKAR1A, PRKAR2A, PRKCSH, PRKDC, PRMT1, PRPS1, PRRC1, PSAP, PSMA2, PSMA4, PSMA5, PSMA6, PSMA7, PSMB1, PSMB3, PSMB4, PSMB5, PSMC1, PSMC4, PSMC5, PSMD1, PSMD11, PSMD12, PSMD2, PSMD3, PSMD6, PSMD7, PSMD8, PSME1, PTK7, PTRH2, PTTG1IP, PURA, PVR, PYGB, QPRT, RAB10, RAB11B, RAB11FIP5, RAB12, RAB13, RAB14, RAB18, RAB1A, RAB1B, RAB21, RAB23, RAB2A, RAB32, RAB34, RAB35, RAB3B, RAB5A, RAB5B, RAB5C, RAB6A, RAB7A, RAB8A, RAB8B, RAB9A, RAC1, RAC2, RAD23B, RALA, RALB, RANGAP1, RAP1A, RAP1B, RCN1, RCN2, RCN3, RDX, REEP5, RER1, RETSAT, RFTN1, RHOA, RHOC, RHOG, RMDN1, RNH1, ROCK2, RP2, RPL10A, RPL12, RPL13A, RPL14, RPL15, RPL17, RPL18, RPL19, RPL21, RPL23A, RPL27, RPL27A, RPL28, RPL29, RPL31, RPL35A, RPL36, RPL36AL, RPL37, RPL4, RPL6, RPL7, RPL7A, RPL8, RPLP0, RPLP1, RPLP2, RPN2, RPS14, RPS27A, RPS28, RRAGC, RRAS, RRAS2, RRBP1, RSU1, RTN3, RTN4, S100A11, S100A13, S100A4, SACM1L, SAR1A, SAR1B, SCAMP1, SCAMP2, SCAMP3, SCAMP4, SCARB2, SCCPDH, SCFD1, SCP2, SCPEP1, SDC2, SDCBP, SDF4, SEC22B, SEC23A, SEC23IP, SEC31A, SEL1L, SEMA7A, SEPTIN2, SERINC1, SERPINB2, SERPINB6, SERPINE1, SERPINE2, SERPINH1, SFXN1, SFXN3, SGCD, SGSH, SH3BGRL3, SH3GLB1, SIGMAR1, SLC12A4, SLC12A9, SLC16A1, SLC16A3, SLC17A5, SLC1A5, SLC25A1, SLC25A20, SLC25A3, SLC35B2, SLC35F6, SLC38A2, SLC39A14, SLC3A2, SLC44A2, SLC48A1, SLC75A1, SLC7A1, SLC9A7, SND1, SNTB2, SNX17, SNX2, SNX3, SNX9, SOAT1, SOD1, SOD2, SPARC, SPPL2A, SQOR, SQSTM1, SRC, SRP68, SRP9, SSBP1, SSR4, STAM, STAM2, STAT1, STAT6, STING1, STMN1, STOM, STT3B, STX12, STX4, STX7, STX8, STXBP1, STXBP3, SUCLA2, SUCLG2, SURF4, SYNPO2, SYPL1, TAGLN, TAGLN2, TBC1D8B, TBL2, TCIRG1, TFG, TFRC, TGFBI, TGM2, TGOLN2, THBS1, THY1, TIMM50, TIMP3, TKT, TLN1, TLN2, TM9SF1, TM9SF2, TM9SF4, TMED10, TMED7, TMED9, TMEM106B, TMEM109, TMEM119, TMEM165, TMEM192, TMEM33, TMEM43, TMEM47, TMEM87A, TMEM87B, TMOD3, TMX1, TNPO1, TNS1, TOLLIP, TOMM40, TOR1AIP2, TPBG, TPD52L2, TPI1, TPM1, TPM2, TPM3, TPM4, TPP1, TPP2, TPRG1L, TPT1, TRAM2, TRAPPC3, TRIOBP, TRIP10, TRPV2, TSG101, TSLIG3A, TSPAN4, TSPO, TUBA1A, TUBA1C, TUBB2A, TUFM, TXN, TXNDC5, TXNRD1, UAP1, UBA1, UBE2L3, UBE2N, UCHL1, UFD1, UGDH, UGGT1, UGP2, UQCRB, UQCRC2, UQCRFS1, USP9Y, UTRN, VAC14, VAMP3, VAMP7, VASN, VAT1, VCL, VCP, VDAC2, VKORC1, VKORC1L1, VMP1, VPS26A, VPS29, VPS35, WARS1, WASHC2C, WDFY1, WDR1, XRCC5, XRCC6, YKT6, YWHAB, YWHAE, YWHAG, YWHAH, YWHAQ, YWHAZ, ZYX

Column: 41467_2024_50076_MOESM6_ESM.xlsx-Supplementary_Data_8-Unnamed_0
Genes (803): A2M, ABCB6, ABCD3, ABHD12, ACAA1, ACBD3, ACLY, ACOT13, ACOT2, ACOT8, ACOX1, ACOX3, ACP2, ACSL3, ACSL4, ACTB, ACTN1, ACTN4, ACTR3, ADA, ADAM10, ADGRE5, ADPGK, AGA, AGPS, AGTRAP, AIFM1, AKR7A2, ALB, ALDH3A2, ALDOA, ALG11, ALG5, ANK2, ANO10, ANO6, ANPEP, ANTXR1, ANTXR2, ANXA1, ANXA2, ANXA4, ANXA5, ANXA7, AP1AR, AP1B1, AP1G1, AP1M1, AP1S1, AP2B1, AP2M1, AP2S1, APEH, APLP2, APMAP, APOA1, APOB, APOE, APP, ARCN1, ARF3, ARF4, ARF6, ARFRP1, ARG1, ARL1, ARL6IP5, ARL8A, ARL8B, ARMCX3, ARPC4, ARSA, ARSB, ASAH1, ASPH, ATAD1, ATP13A1, ATP1A1, ATP1B1, ATP1B3, ATP2A2, ATP2C1, ATP5F1A, ATP5F1B, ATP5F1D, ATP5MC3, ATP5ME, ATP5MG, ATP5PB, ATP5PD, ATP5PO, ATP6AP1, ATP6V0A1, ATP6V0A2, ATP6V0D1, ATP6V1A, ATP6V1B2, ATP6V1C1, ATP6V1D, ATP6V1E1, ATP6V1G1, ATP6V1H, ATP9A, ATP9B, ATRAID, B2M, B4GALT1, B4GALT4, BCAP31, BET1, BGN, BPNT2, BSG, C1GALT1C1, C4A, CALR, CALU, CANT1, CANX, CAPNS1, CAPZA1, CAPZB, CAT, CAV1, CAV2, CAVIN1, CAVIN3, CCN1, CCT5, CCZ1B, CD44, CD47, CD63, CDC50A, CDH11, CDH13, CDIPT, CDS2, CFL1, CHCHD3, CHP1, CHST14, CHST3, CISD2, CKAP4, CLCC1, CLCN3, CLCN7, CLMP, CLN5, CLPTM1, CLPTM1L, CMTM6, CNPY2, COL1A1, COL1A2, COL2A1, COMT, COPA, COPB1, COPB2, COPG1, COTL1, COX4I1, CPD, CPQ, CPT1A, CRIM1, CST3, CTBS, CTNND1, CTSA, CTSB, CTSC, CTSD, CTSF, CTSL, CTSZ, CTTN, CYB5B, CYB5R1, CYB5R3, CYBRD1, CYP20A1, DAG1, DAGLB, DAP3, DAPK1, DBF4B, DDOST, DDR2, DHRS4, DHRS7, DNAJC3, DNAJC5, DNASE2, DPH6, DPM1, DPP4, DPP7, DSTN, EBP, ECI2, EEA1, EIF6, ELMOD2, EMC1, EMC10, EMC3, EMC7, EMD, ENDOD1, ENPP1, ENPP4, EPDR1, EPHX1, ERBIN, ERGIC1, ERGIC2, ERGIC3, ERLEC1, ERLIN1, ERLIN2, ERP44, ETFDH, F5, FAABTP, FAF2, FAM177A1, FAM20B, FAM3C, FAP, FAS, FKBP14, FKBP7, FLNA, FLNC, FLOT1, FLOT2, FLRT2, FN1, FSCN1, FSTL1, FTH1, FTL, FUCA1, FUCA2, G6PD, GAA, GABARAP, GALC, GALNS, GALNT1, GALNT10, GALNT2, GALNT5, GALNT7, GAPDH, GARS1, GBA1, GBF1, GCC2, GDI2, GGH, GHITM, GINM1, GJA1, GLA, GLB1, GLG1, GLIPR2, GLMP, GLS, GLT8D1, GM2A, GNA13, GNAI2, GNAS, GNB1, GNPAT, GNS, GOLGA1, GOLGA2, GOLGA4, GOLGA5, GOLIM4, GOLM1, GOLM2, GOLPH3, GOLT1B, GOPC, GORASP2, GOSR1, GOSR2, GPAA1, GPC1, GPHRB, GPNMB, GPR107, GPR108, GPX8, GRN, GSN, GSTK1, GSTO1, GSTP1, GUSB, H4C1, HACD3, HACL2, HBB, HEXA, HEXB, HGS, HGSNAT, HIBADH, HIBCH, HK1, HLA-A, HLA-B, HLA-C, HM13, HMOX1, HMOX2, HNRNPA2B1, HOMER3, HSD17B11, HSD17B12, HSD17B4, HSPA13, HSPA5, HSPA8, HSPG2, HTRA1, HYOU1, IDH3A, IDUA, IGF2R, IGFBP7, IGSF8, IKBIP, IMPDH2, IPO5, IRAK2, ISCU, ITFG1, ITGA1, ITGA2, ITGA3, ITGA4, ITGA5, ITGAV, ITGB1, ITGB5, ITIH3, ITM2B, IVD, JAM3, JUP, KDELR1, KDELR3, KGD4, KIAA2013, KTN1, LAMC1, LAMP1, LAMP2, LAMTOR1, LAMTOR2, LAMTOR3, LAP3, LAPTM4A, LDHB, LEPROT, LGALS1, LGALS3BP, LGMN, LIPA, LMAN1, LMAN2, LMAN2L, LMBRD1, LMO7, LNPEP, LNPK, LORICRIN, LOX, LRP1, LRP10, LRPAP1, LRRC15, LTF, M6PR, MAGT1, MAN1A1, MAN1A2, MAN1B1, MAN2A1, MAN2B1, MAN2B2, MANBA, MAP1LC3B2, MCU, MDH1, MFGE8, MFSD1, MGAT1, MGAT2, MIA3, MICOS13, MIMS2, MLEC, MME, MMP14, MMP2, MMP3, MOGS, MPC2, MPZL1, MRPL9, MT-ND2, MTCH1, MXRA8, MYADM, MYDGF, MYOF, NAAA, NAGA, NAGLU, NAPA, NAPG, NCEH1, NCLN, NCSTN, NDST1, NDUFA10, NDUFA7, NDUFAF4, NDUFB3, NDUFS2, NDUFS3, NEU1, NFASC, NHLRC3, NOAZFP, NOMO2, NOTCH2, NPC1, NPC2, NPTN, NQO1, NRAS, NRP1, NSDHL, NSF, NT5E, NUCB1, NUCB2, OCIAD1, OPA1, OR1M1, OSTM1, OXA1L, P4HA1, P4HB, PABPC1, PAM, PCDHGB2, PCYOX1, PDCD6, PDCD6IP, PDIA3, PDIA4, PDIA6, PEX11B, PEX14, PEX3, PGAM1, PGK1, PGRMC1, PGRMC2, PHB1, PHB2, PI4K2A, PIGT, PIP4P2, PKM, PLA2G15, PLBD2, PLD3, PLOD1, PLOD2, PLOD3, PLPP1, PLSCR3, PMPCA, PMPCB, POFUT2, PON2, POR, PPA2, PPIB, PPIC, PPIE, PPM1G, PPT1, PRAF2, PRCP, PRDX1, PRDX2, PRDX3, PRDX4, PRKCSH, PRNP, PRRC1, PSAP, PSG6, PSMA2, PSMA6, PSMA7, PSMB3, PSMB4, PSMB5, PSMB6, PSMD12, PSMD8, PTGES, PTK7, PTPN1, PTPRS, PTRH2, PTTG1IP, PVR, QSOX1, QSOX2, RAB10, RAB14, RAB18, RAB1A, RAB1B, RAB21, RAB22A, RAB25, RAB2A, RAB31, RAB32, RAB35, RAB3B, RAB43, RAB4A, RAB5A, RAB5B, RAB5C, RAB6A, RAB6D, RAB7A, RAB8A, RAB8B, RAB9A, RABAC1, RAC1, RALA, RAP1B, RAP2B, RAP2C, RCN1, RCN2, RCN3, RDH11, RDH14, REEP5, RER1, RHOA, RHOG, RMC1, RMDN3, RNASET2, RP2, RPN1, RPN2, RPS15, RPS23, RPS27A, RPSA, RRAGC, RRAS, RRAS2, RTN3, RTN4, S100A7, SACM1L, SAMM50, SCAMP1, SCAMP2, SCAMP3, SCAMP4, SCARB2, SCCPDH, SCFD1, SCP2, SCPEP1, SDC4, SDCBP, SDF4, SEC11A, SEC22B, SEC23A, SEC23IP, SEC61A1, SEC61B, SEC61G, SEMA7A, SERINC1, SERPINA1, SERPINB6, SERPINC1, SERPINE1, SERPINE2, SERPINH1, SGCD, SGSH, SIAE, SIDT2, SIGMAR1, SLC12A4, SLC12A9, SLC15A4, SLC16A3, SLC17A5, SLC1A5, SLC25A1, SLC25A12, SLC25A13, SLC25A20, SLC25A24, SLC25A3, SLC25A5, SLC26A11, SLC27A1, SLC30A1, SLC30A7, SLC33A1, SLC34A3, SLC35A1, SLC35A2, SLC35B2, SLC35E1, SLC35F6, SLC37A3, SLC38A12, SLC38A2, SLC38A7, SLC3A2, SLC44A1, SLC48A1, SLC61A1, SLC7A1, SLC7A11, SLC7A5, SLC9A7, SLC9A8, SLC9D1, SMPD1, SMPDL3A, SNAP23, SNX3, SOAT1, SOD1, SOD2, SPARC, SPCS2, SPCS3, SPNS1, SPPL2A, SPPL2B, SPRYD7, SQOR, SQSTM1, SRPRB, SSR1, SSR3, SSR4, ST3GAL1, STAM, STARD3, STARD3NL, STK11IP, STOM, STT3A, STX12, STX16, STX5, STX6, STX7, STX8, SURF4, SYPL1, TALDO1, TCIRG1, TECR, TFRC, TGFBI, TGM3, TGOLN2, THBS1, THY1, TIMM50, TIMP1, TIMP2, TIMP3, TM9SF1, TM9SF2, TM9SF3, TM9SF4, TMBIM1, TMBIM6, TMED1, TMED10, TMED2, TMED3, TMED4, TMED5, TMED7, TMED9, TMEM106B, TMEM115, TMEM165, TMEM167A, TMEM167B, TMEM168, TMEM175, TMEM179B, TMEM181, TMEM184B, TMEM184C, TMEM192, TMEM205, TMEM230, TMEM41B, TMEM59, TMEM87A, TMEM87B, TMEM9B, TMF1, TMX1, TMX3, TOLLIP, TOMM70, TOR1A, TOR1AIP2, TPBG, TPI1, TPP1, TPRG1L, TPST1, TPT1, TRIP11, TRPV2, TSPAN3, TSPAN31, TSPAN4, TSPAN6, TTYH3, TVP23C, TWF1, TXN, TXNDC12, TXNRD1, UBE2J1, UQCC1, UQCR10, UQCRB, UQCRC2, UQCRFS1, UQCRQ, USO1, VAMP2, VAMP3, VAMP7, VAPA, VAPB, VCP, VDAC1, VDAC2, VDAC3, VKORC1, VPS26A, VPS29, VPS35, VPS45, VTI1A, VTI1B, VTN, WDFY1, WDR1, YIF1A, YIF1B, YIPF3, YIPF4, YIPF6, ZDHHC17, ZFPL1, ZMPSTE24

Column: 41467_2024_50076_MOESM6_ESM.xlsx-Supplementary_Data_9-Unnamed_0
Genes (548): A2M, ABCB6, ACAA1, ACLY, ACOT13, ACP2, ACSL3, ACSL4, ACTB, ACTN1, ACTN4, ACTR3, ADA, ADAM10, ADGRE5, AGA, AGPS, ALDH3A2, ALDOA, ALG11, ANO6, ANPEP, ANTXR1, ANTXR2, ANXA1, ANXA4, ANXA5, ANXA7, AP1B1, AP1G1, AP1M1, AP1S1, AP2B1, APLP2, APMAP, APOB, APOE, APP, ARCN1, ARF3, ARF4, ARF6, ARL1, ARL6IP5, ARL8A, ARL8B, ARMCX3, ARPC4, ARSA, ARSB, ASAH1, ASPH, ATP13A1, ATP1A1, ATP1B3, ATP2A2, ATP2C1, ATP5F1D, ATP5MG, ATP5PB, ATP5PD, ATP5PO, ATP6AP1, ATP6V0A1, ATP6V0A2, ATP6V0D1, ATP6V1A, ATP6V1B2, ATP6V1C1, ATP6V1D, ATP6V1E1, ATP6V1H, ATP9A, ATRAID, B2M, B4GALT1, B4GALT4, BCAP31, BET1, BPNT2, BSG, C4A, CALR, CALU, CANX, CAPNS1, CAPZA1, CAPZB, CAT, CAV1, CAVIN1, CAVIN3, CCN1, CCT5, CD44, CD47, CD63, CDC50A, CDH11, CDH13, CFL1, CHCHD3, CKAP4, CLCN7, CLMP, CLN5, CLPTM1L, CNPY2, COL1A1, COL1A2, COL2A1, COMT, COPA, COPB1, COPB2, COPG1, COTL1, COX4I1, CPD, CPQ, CPT1A, CRIM1, CTBS, CTSA, CTSB, CTSC, CTSD, CTSL, CTSZ, CTTN, CYB5B, CYB5R1, CYB5R3, DAG1, DAGLB, DDR2, DNAJC5, DNASE2, DPM1, DPP4, DPP7, DSTN, EEA1, EIF6, ENDOD1, ENPP1, ENPP4, EPDR1, EPHX1, ERBIN, ERGIC1, ERLEC1, ERLIN1, ERLIN2, ERP44, FAM177A1, FAM3C, FAP, FAS, FKBP7, FLNA, FLNC, FLOT1, FLOT2, FLRT2, FN1, FSTL1, FTH1, FTL, FUCA1, FUCA2, G6PD, GAA, GALNS, GALNT10, GALNT2, GALNT5, GAPDH, GARS1, GDI2, GGH, GLA, GLB1, GLIPR2, GLMP, GLS, GLT8D1, GM2A, GNA13, GNAI2, GNB1, GNS, GOLGA1, GOLGA2, GOLGA4, GOLIM4, GOLPH3, GOLT1B, GPC1, GPNMB, GPR108, GPX8, GRN, GSN, GSTK1, GSTO1, GSTP1, GUSB, HACD3, HACL2, HEXA, HEXB, HGS, HGSNAT, HIBADH, HK1, HLA-A, HLA-B, HLA-C, HM13, HMOX1, HOMER3, HSD17B12, HSPA5, HSPA8, HYOU1, IDUA, IGF2R, IGFBP7, IKBIP, IPO5, ITFG1, ITGA1, ITGA2, ITGA3, ITGA4, ITGA5, ITGAV, ITGB1, ITGB5, ITIH3, ITM2B, IVD, JAM3, KDELR1, KDELR3, KGD4, KTN1, LAMC1, LAMP1, LAMP2, LAMTOR1, LAMTOR2, LAMTOR3, LAPTM4A, LDHB, LGALS1, LGMN, LIPA, LMAN1, LMAN2, LMAN2L, LMO7, LNPEP, LNPK, LOX, LRP1, LRPAP1, LRRC15, M6PR, MAN1A1, MAN1B1, MAN2A1, MAN2B1, MAN2B2, MANBA, MDH1, MFGE8, MFSD1, MGAT1, MICOS13, MLEC, MME, MMP14, MMP2, MOGS, MPZL1, MXRA8, MYADM, MYDGF, MYOF, NAAA, NAGA, NAGLU, NAPA, NAPG, NCEH1, NCLN, NCSTN, NDST1, NDUFB3, NDUFS2, NEU1, NFASC, NOTCH2, NPC1, NPC2, NPTN, NQO1, NRAS, NRP1, NSDHL, NSF, NT5E, NUCB1, NUCB2, OCIAD1, OPA1, OR1M1, OSTM1, P4HA1, P4HB, PAM, PCYOX1, PDCD6IP, PDIA3, PDIA4, PDIA6, PEX11B, PGAM1, PGK1, PGRMC1, PGRMC2, PI4K2A, PIP4P2, PKM, PLA2G15, PLBD2, PLD3, PLOD1, PLOD2, PLPP1, PLSCR3, POFUT2, PON2, PPIB, PPIC, PPT1, PRCP, PRDX1, PRDX3, PRDX4, PRKCSH, PRNP, PRRC1, PSAP, PSMA2, PSMA6, PSMA7, PSMB3, PSMB4, PSMB5, PSMD12, PSMD8, PTK7, PTRH2, PTTG1IP, PVR, RAB10, RAB14, RAB18, RAB1A, RAB1B, RAB21, RAB22A, RAB2A, RAB32, RAB35, RAB3B, RAB4A, RAB5A, RAB5B, RAB5C, RAB6A, RAB6D, RAB7A, RAB8A, RAB8B, RAB9A, RAC1, RALA, RAP1B, RAP2B, RAP2C, RCN1, RCN2, RCN3, RDH14, REEP5, RER1, RHOA, RHOG, RMDN3, RNASET2, RP2, RPN2, RPS27A, RRAGC, RRAS, RRAS2, RTN3, RTN4, SACM1L, SCAMP1, SCAMP2, SCAMP3, SCAMP4, SCARB2, SCCPDH, SCFD1, SCP2, SCPEP1, SDCBP, SDF4, SEC22B, SEC23A, SEC23IP, SEMA7A, SERINC1, SERPINB6, SERPINC1, SERPINE1, SERPINE2, SERPINH1, SGCD, SGSH, SIAE, SIDT2, SIGMAR1, SLC12A4, SLC12A9, SLC16A3, SLC17A5, SLC1A5, SLC25A1, SLC25A20, SLC25A3, SLC26A11, SLC30A1, SLC35B2, SLC35F6, SLC37A3, SLC38A12, SLC38A2, SLC38A7, SLC3A2, SLC44A1, SLC48A1, SLC7A1, SLC9A7, SMPD1, SMPDL3A, SNAP23, SNX3, SOAT1, SOD1, SOD2, SPARC, SPNS1, SPPL2A, SPRYD7, SQOR, SQSTM1, SSR4, STAM, STARD3NL, STK11IP, STOM, STX12, STX16, STX6, STX7, STX8, SURF4, SYPL1, TCIRG1, TFRC, TGFBI, TGOLN2, THBS1, THY1, TIMM50, TIMP1, TIMP3, TM9SF1, TM9SF2, TM9SF4, TMBIM1, TMED1, TMED10, TMED7, TMED9, TMEM106B, TMEM165, TMEM175, TMEM179B, TMEM181, TMEM184C, TMEM192, TMEM59, TMEM87A, TMEM87B, TMX1, TOLLIP, TOR1AIP2, TPBG, TPI1, TPP1, TPRG1L, TPT1, TRPV2, TSPAN3, TSPAN31, TSPAN4, TSPAN6, TTYH3, TXN, TXNRD1, UQCR10, UQCRB, UQCRC2, UQCRFS1, VAMP2, VAMP3, VAMP7, VCP, VDAC2, VKORC1, VPS26A, VPS29, VPS35, VPS45, VTI1A, VTI1B, VTN, WDFY1, WDR1, YIF1A
